Paper: PMC8471992
Source: Rummagene, which extracts columns of genes from supplementary tables. Genes are given as human symbols even where the study used another organism, and not in the table's order.

Column: diagnostics-11-01604.nxml--Factors
Caption: were taken which are responsible for the COVID-19 diagnosis and prognosis as shown in **Table 1**  Factors responsible for the COVID-19 diagnosis and PrognosisF1F2F3F4F5F6F7F8F9F10F11
Genes (9): ATP5PF F2 F7 F9 F5 F10 F8 F3 F11
